Gene lists read by software from the paper's tables and supplementary files (Rummagene). Names were converted to human gene symbols, whatever the organism studied; row order is not kept.

Genes (171): SIX5, ZNF302, CGGBP1, CIC, TRAFD1, MEIS2, ZBED1, HOXB7, SP4, LHX2, ZNF84, ZFTA, ZBTB46, TRPS1, ZNF223, ZNF746, ZNF549, KDM2A, ELF1, AHR, ZNF280C, MXD4, SRF, RUNX1, ZNF324, AHDC1, ZSCAN2, SCMH1, RBSN, ZFP90, ZNF337, TGIF2, CREB3L2, PHF21A, ZFHX3, ZBTB33, ZNF22, MECP2, ZNF69, SMAD5, ZNF682, ZNF503, ARID5B, HMG20A, ZNF652, ISL1, ETS1, ZNF430, YBX2, ZNF473, NPAS1, KMT2B, PURB, ZNF217, ZNF395, NFIA, HOXB5, ZNF483, DMTF1, HOXC13, AIRE, MEIS3, ZNF136, ZNF358, CENPT, SPEN, HOXC9, GATAD2B, ZNF189, PBX2, MAFB, MEF2D, ZNF33B, ZNF14, TCF12, DLX1, PHF20, ZBTB4, HOXB3, LEF1, ZNF467, KLF11, SOX4, MSX1, KDM5B, ZNF451, ZNF480, HSF2, ZNF773, ZNF32, ZNF26, CUX1, NFIX, VEZF1, ZNF627, ZNF394, HBP1, NFAT5, RFX5, ZNF275, UBP1, ZNF786, FOXD2, TCFL5, TSHZ1, ZNF45, STAT2, ZNF322, ZKSCAN5, ATOH8, NCOA1, RARA, GLIS3, MBD4, HOXB8, NR2F2, HOXA13, ZFX, RLF, ZNF112, ZNF428, NCOA3, PITX2, FOXO4, ZNF674, GLMP, ZNF75D, ELF2, TBX3, HOXA5, ETV5, ZNF821, HIVEP1, HOXC4, ZXDA, CHAMP1, NFE2L1, SP3, ZNF532, ZNF175, PKNOX1, CLOCK, SMAD3, ZNF133, ZNF362, SGSM2, KLF12, ZNF704, ZNF318, TEAD2, ZBTB20, NKX3-2, ARID3A, KMT2A, CSRNP2, KDM2B, PLAGL2, CREB1, NFYA, FOXN3, ZNF609, PRDM10, RFX7, FOXK1, SOX18, ZNF827, ZNF514, PHF1, ZHX3, PCGF2, ZHX1
Column: 41388_2021_2128_MOESM8_ESM.xlsx-TF_Upregulated_by_SNAIL1-Unnamed_1; 41388_2021_2128_MOESM8_ESM.xlsx-TF_Upregulated_by_SNAIL1-Unnamed_2
Caption: underlying the Snail1-HA-induced transcriptional effects in HT29 cells (Fig. 5a–c, Tables S2, S5, S6, **S7**)  Supplementary Table S7

Genes (44): HES4, PPARG, ZNF823, CEBPD, MYB, SP6, UNCX, POU4F2, HNF1B, CEBPA, SLC2A4RG, NME2, BHLHE41, GTF3A, NFE2L3, ZNF792, ASCL2, NR2F6, GRHL2, REPIN1, SOX9, MYC, ZNF664, PRMT3, XBP1, FOSL1, CENPX, CASZ1, MNX1, NR1H3, EHF, ZNF524, TFDP1, PA2G4, ELF5, HES6, SREBF1, ETV4, E2F5, HMGA1, FOXQ1, FOXA1, ELF3, ESRRA
Column: 41388_2021_2128_MOESM8_ESM.xlsx-TF_Downregulated_by_SNAIL1-Unnamed_1; 41388_2021_2128_MOESM8_ESM.xlsx-TF_Downregulated_by_SNAIL1-Unnamed_2
Caption: underlying the Snail1-HA-induced transcriptional effects in HT29 cells (Fig. 5a–c, Tables S2, S5, S6, **S7**)  Supplementary Table S7

Genes (140): OCIAD2, MAP1B, LAD1, HBEGF, TGFB1I1, SERPINB1, HTRA1, CYP1B1, KRT19, MAP7, ARF4, LGALS1, OCLN, PLEK2, S100A14, AP1M2, KLK10, SPINT1, TUBA4A, PRKCA, MLPH, SERPINE2, TFPI, ELF3, ST14, COL5A2, CTSL, MPZL2, ECM1, TGM2, SMPDL3B, ANGPTL2, E2F5, NRP1, B2M, JUP, ITGAV, OPTN, LAMC2, GJB3, DSC2, CYP27B1, SPINT2, CYBRD1, CLDN1, TSHZ1, MBP, ATP1B1, ANGPTL4, P4HA2, KRT17, ESRP1, TBX3, SLPI, EMP3, EPCAM, CDC50B, DYNC1LI2, MYL9, SLC27A2, RAB25, MYO1D, S100P, SLC7A5, SYK, PRKCH, CDKN2C, COL6A1, LAMB3, CGN, CD24, TRIB3, ANXA3, ACAT2, TMPRSS4, KRT8, PMEPA1, CDH1, MARVELD3, IFI30, IRF6, ANXA2, PLS1, PCOLCE, COPZ2, ASNS, NDRG1, AP1G1, CMTM3, LSR, PKP2, ERBB3, SLC6A8, IL1B, EPHA1, TRIM29, CST6, TRAM2, LMCD1, COL1A1, SYT11, NUP62CL, DHCR24, IER3, GPX3, COL17A1, STAP2, CDS1, HSPA5, PPL, TGFBI, AGR2, FTL, HAS2, PLK2, IL18, HCFC1R1, WWC1, TSPAN1, SAT1, FGFR3, TAGLN, KRT18, MYO5C, PDGFRB, CXCL16, CXADR, PRSS8, FILIP1L, PMP22, GRHL2, STARD13, RGL1, IGFBP4, KRT7, TNS3, IL1RN, SMTN, ELMO3, ITGB4
Column: 41388_2021_2128_MOESM5_ESM.xlsx-141_overlapping_genes-Unnamed_1
Caption: EMT core signatures, 141 genes were also regulated in HT29-Snail1-HA cells (Fig. 4e, Table **S4**)  Supplementary Table S4

Paper: PMC8816731
